Gene lists read by software from the paper's tables and supplementary files (Rummagene). Names were converted to human gene symbols, whatever the organism studied; row order is not kept.

Genes (5): DLX6 DPYS ENAM KCTD5 POU3F1
Column: 439_2019_1997_MOESM2_ESM.xlsx-PRT_AI_1case_699controls_Exonic-Unnamed_4
Caption: The homozygous case-specific variants with predicted effect on protein in AI-affected PRT (XLSX 10 KB)

Genes (8): ACP4 AKT2 C5AR1 CNN3 LYPD3 PLD3 ZNF575 ZNF792
Column: 439_2019_1997_MOESM4_ESM.xlsx-AKI_AI_2cases_699controls_Genic-Unnamed_4
Caption: The homozygous case-specific variants in AI-affected Akitas (XLSX 10 KB)

Paper: PMC6536466
